Gene lists read by software from the paper's tables and supplementary files (Rummagene). Names were converted to human gene symbols, whatever the organism studied; row order is not kept.

Genes (5): CDKL5, KCNT1, MECP2, SCN1A, STXBP1
Column: fneur-15-1484752.nxml-Table_7-Genes_with_significant_improvement

Paper: PMC11445179
